Gene lists read by software from the paper's tables and supplementary files (Rummagene). Names were converted to human gene symbols, whatever the organism studied; row order is not kept.

Genes (21): BST2, RSPO4, ZIC4, SOX5, TLX2, GSTT1, ROBO2, TLR4, MPPED2, TSGA10IP, SP9, KCNN2, PKNOX2, PIK3R6, GABRB1, COL22A1, TMEM71, GRIA4, CSF2RB, KYNU, VIT
Column: pone.0100076.s002.xlsx-Genes-Gene_symbol
Caption: development including spermatogenesis [34]–[36]. The detail for this set of genes is summarized in **Table S2**  List of genes expressed either in 45,X or 46,XX fibroblast cells. (XLSX)  Click here for additional data file

Genes (98): IL1RN, BST2, PSAT1, TBX2, CNN1, GABRB1, DUSP4, SOX5, CYGB, MKX, POSTN, CXCL6, PIK3R6, MOXD1, PKNOX2, SLC6A17, OAS3, GALNT14, RPS4Y1, ZIC4, MEDAG, FBN2, TLX2, GSTT1, UNC5B, CRYAB, TBC1D2, ACTG2, KCNN2, PTGS1, RSPO4, MME, TFPI2, TRIB3, EFNB2, ENPP1, NDRG4, SPON2, CSF2RB, ROBO2, IL33, KDM5D, TMEM71, EDIL3, CTSC, ERG, DES, KRT19, PEG10, BMP2, CD9, USP9Y, MYO1D, CBS, THBD, RASD2, LMCD1, CLDN11, SFRP1, PGF, TMTC1, ADGRG1, TLR4, KYNU, MX1, NLGN4Y, FAM180A, LRRC15, GNG11, KRT34, CXCL8, XAF1, VIT, STC1, LRRC17, COL22A1, NTNG1, TSGA10IP, P3H2, ECM1, LYPD1, ZFY, DDX3Y, PLAU, KRT7, IFI6, MFAP4, AJAP1, GRIA4, OAF, GPAT2, SP9, BMPER, NPTX1, TM4SF1, MPPED2, CPXM2, SLC2A14
Column: pone.0100076.s001.xlsx-DE_genes-Gene_symbol
Caption: differentially expressed between the two sets (expression profiles are summarised in Figure 1 and **Table S1**)  List of differentially expressed genes between 45,X and 46,XX human fibroblast cells at q<0.05. (XLSX)  Click here for additional data file

Genes (41): GALNT14, CLDN11, DES, DUSP4, ENPP1, MFAP4, XAF1, MKX, IFI6, NPTX1, OAS3, MX1, ERG, CRYAB, BMPER, CXCL6, TMTC1, NTNG1, KRT34, IL1RN, GPAT2, IL33, TM4SF1, PGF, FBN2, TFPI2, SLC2A14, MME, KRT7, THBD, FAM180A, STC1, KRT19, PLAU, CYGB, SLC6A17, PTGS1, ACTG2, BMP2, LRRC17, AJAP1
Column: pone.0100076.s001.xlsx-5_fold-Gene_symbol

Genes (29): PEG10, EFNB2, P3H2, TBC1D2, TBX2, MEDAG, RASD2, MOXD1, ECM1, CTSC, GNG11, ADGRG1, POSTN, SFRP1, CXCL8, NDRG4, OAF, CNN1, UNC5B, CPXM2, MYO1D, PSAT1, CD9, LRRC15, TRIB3, EDIL3, SPON2, LMCD1, LYPD1
Column: pone.0100076.s001.xlsx-2_fold-Gene_symbol

Genes (39): IFI6, CLDN11, KRT7, NDRG4, RASD2, MX1, LRRC15, PLAU, EFNB2, PTGS1, AJAP1, IL33, ECM1, ADGRG1, CYGB, CD9, CNN1, DUSP4, STC1, ERG, KRT19, ACTG2, BMP2, NTNG1, PGF, MME, LYPD1, MFAP4, FBN2, TBC1D2, SPON2, THBD, EDIL3, TFPI2, MOXD1, SLC2A14, CRYAB, LRRC17, DES
Column: pone.0100076.s005.xlsx-Sheet1-Name
Caption: the aneuploidies, notwithstanding the background cell types in which the experiments have been performed (**Table S5**)  Comparison between RNA sequencing data for 45,X iPSC (Ruosi Zhang et. al, 2013) and 45,X fibroblast cells (Current study). (XLSX)  Click here for additional data file

Paper: PMC4059722
